Paper: PMC11536665
Gene lists read by software from the paper's tables and supplementary files (Rummagene). Names were converted to human gene symbols, whatever the organism studied; row order is not kept.

Column: 40104_2024_1107_MOESM1_ESM.docx-0-Antibody
Genes (10): ZBP1 HSPA1A GSDMD MLKL CASP6 RIPK1 CASP1 GAPDH RIPK3 NLRP3
